Source: Rummagene, which extracts columns of genes from supplementary tables. Genes are given as human symbols even where the study used another organism, and not in the table's order.

Genes (134): ADAM17 AGER AGTR1 AKT1 ALOX5 ALOX5AP ALPL APP AR ARG1 AXL BAX BCL2 BRAF BRCA1 C5AR1 CASP3 CASP8 CASP9 CCN2 CCR1 CCR2 CCR6 CD274 CD34 CD36 CD44 CD68 CDH1 CDK5 CDKN1A CDKN2A CHUK CRP CSF1R CTNNB1 CX3CR1 CXCL1 CXCL2 CXCR2 CYP19A1 CYP3A4 EGFR EGR1 EP300 F3 FOXP3 FPR2 GAST GSK3B GUSB HGF HIF1A HMOX1 HSD11B1 HSPA5 IKBKB IKBKG IL10 IL13 IL17A IL17F IL18 IL1A IL1B IL2 IL4 IL6 IL9 ITGAM ITGB1 LGALS3 LRRK2 MAPK1 MAPK3 MAPK8 MET MIF MMP13 MMP2 MMP8 MMP9 MTOR MYC MYD88 NFE2L2 NFKB1 NLRP3 NOS2 NOX1 NR1I2 PARP1 PDGFRA PDGFRB PIK3CB PIK3R1 POLG PPARG PRKAA1 PRKN PTGES PTGS1 PTGS2 PTPN11 SELE SELP SERPINA1 SERPINE1 SIRT1 SLC2A1 SMAD2 SMAD3 SMAD7 SOD2 SPI1 SQSTM1 SST STAT1 STAT3 STAT6 TERT TGFB1 TJP1 TLR4 TLR9 TNF TP53 TREM2 TTR TXNIP TYR TYROBP VEGFA XIAP
Column: pone.0335139.s001.xlsx-Sheet1-The_overlap_gene

Paper: PMC12548870
